Paper: PMC9798142
Gene lists read by software from the paper's tables and supplementary files (Rummagene). Names were converted to human gene symbols, whatever the organism studied; row order is not kept.

Column: main.nxml--Gene
Caption: We then identified the common central node genes in the four overlapping pathways, (**Table 6**)  Overlapping central gene nodes between the frontal cortex and cerebellumATP5A1ATP5BATP5C1ATP5HATP5LATP6AP2ATP6V1HNDUFC2NDUFS4UQCRC2MRPL46MRPS10MRPS35CACNA1DSNAP25
Genes (15): ATP5F1A, ATP5F1B, ATP5F1C, ATP5MG, ATP5PD, ATP6AP2, ATP6V1H, CACNA1D, MRPL46, MRPS10, MRPS35, NDUFC2, NDUFS4, SNAP25, UQCRC2

Column: mmc2.xlsx-Supplementary_Table_1-Supplementary_Table_1_The_Top_1000_dysregulated_genes_in_frontal_cortex_PC1_and_cerebellum_PC2
Caption: Supplementary material
Genes (993): AACS, ABAT, ABCF2, ABHD11, ABI2, ABLIM3, ACADSB, ACAT2, ACBD3, ACLY, ACOT7, ACP2, ACSL3, ACSL4, ACTL7B, ACTR10, ACTR2, ACTR3B, ACTR8, ADAM10, ADAMTS8, ADAR, ADCY1, ADCY2, ADCYAP1, ADGRB2, ADGRB3, ADSS2, AFG3L2, AGR2, AIPL1, AIRIM, AKAP6, ALAD, ALDOA, AMIGO2, ANAPC10, ANKRD46, AP1S2, AP2A2, AP2M1, AP3B2, AP3M2, AP3S1, AP4M1, APBB3, ARF1, ARF3, ARF5, ARFIP2, ARHGEF7, ARL1, ARL15, ARL4C, ARL4D, ARMC1, ARMC9, ARMCX3, ARNT2, ARPC2, ARPC5L, ASB1, ASB8, ASPHD1, ATG10, ATP1A1, ATP1A3, ATP1B1, ATP2A2, ATP2B2, ATP5F1A, ATP5F1B, ATP5F1C, ATP5IF1, ATP5MC3, ATP5MG, ATP5MJ, ATP5PD, ATP5PF, ATP5PO, ATP6AP2, ATP6V1D, ATP6V1E1, ATP6V1H, ATR, ATXN1, ATXN10, ATXN3, AUH, B3GALT1, B4GALT3, BABAM2, BASP1, BCL2L2, BCR, BECN1, BEX1, BEX3, BMAL2, BMERB1, BMP8B, BNIP1, BSCL2, BZW2, C10orf88, C11orf58, C12orf43, C1orf115, C3orf18, C5orf22, C8orf33, CA10, CA4, CABYR, CACNA1D, CACNB1, CACNB2, CACNG3, CALCB, CALML3, CAMK1G, CAMK2N1, CAMK4, CAMKK2, CAMP, CAMSAP1, CAMTA2, CAP2, CASQ1, CCDC91, CCIN, CCK, CCKBR, CCL24, CCNA1, CCNC, CCND2, CCNH, CCNI, CD200, CDC25C, CDC40, CDC50A, CDH6, CDH8, CDH9, CDIPT, CDK5, CDK7, CDKL5, CDKN2D, CDS1, CER1, CERK, CHAF1B, CHCHD2, CHGB, CHL1, CHML, CHMP5, CHN1, CHRM4, CHRNA3, CHST2, CIAPIN1, CIDEC, CKB, CLBA1, CLPX, CLSPN, CLSTN2, CLSTN3, CLTA, CLTC, CNIH3, CNOT9, CNTN5, CNTN6, CNTNAP2, COMMD9, COPS5, COPS6, COPS7A, COPS8, COX10, COX4I1, COX5A, COX5B, COX6C, COX7A2, COX7B, COXFA4, CRHR1, CRY2, CRYBB1, CRYM, CSN1S1, CSPG5, CSTF2T, CSTPP1, CTNNA2, CUL3, CX3CL1, CYCS, CYP26A1, CYP2C18, CYRIB, DBNDD1, DCK, DCX, DDC, DDX18, DDX25, DGKB, DGKE, DHDDS, DIRAS2, DKK3, DKK4, DLAT, DLGAP1, DLGAP2, DLX2, DLX5, DNAJC6, DNAL4, DNM1L, DNM3, DOC2A, DOK4, DPP8, DRD5, DSTN, DUSP12, DUSP14, DUSP2, DUSP3, DUSP6, DYNC1H1, DYNC1I1, DYNC1LI1, DYNLL1, DYRK1A, E2F3, EBP, ECD, EDN3, EGLN1, EGR2, EGR3, EHBP1, EI24, EIF1AX, EIF4A2, EIF4B, EIPR1, ELAVL4, ENC1, ENO2, ENSA, ENTPD3, ENY2, EPHA3, EPHA5, EPHB3, ERBB4, ERCC1, ERCC3, ERH, ETS1, ETV1, ETV5, EXO1, EXOC5, EXOSC5, F7, F8, FABP3, FAM20B, FANCF, FBXL2, FBXO16, FBXO3, FBXO34, FBXW11, FBXW2, FCER2, FEM1B, FEZ1, FGF12, FGF13, FGF14, FGF6, FGF9, FHL2, FIBP, FLRT1, FNDC4, FRY, FSTL4, FXYD6, GABARAPL1, GABARAPL2, GABBR1, GABBR2, GABRA1, GABRA4, GABRA5, GABRD, GAD1, GAD2, GALE, GALNT14, GALR1, GAMT, GAP43, GAPDHS, GET1, GLDC, GLRA2, GLRX2, GNAL, GNAT1, GNB1, GNB5, GNG3, GNG4, GNG7, GNPTAB, GOT1, GOT2, GP5, GPA33, GPHN, GPKOW, GPM6A, GPR39, GPR45, GPR52, GPR85, GPRASP1, GRHL2, GRIA1, GRIA2, GRIK1, GRIK2, GRK3, GRK5, GRM2, GRM8, GRP, GRSF1, GSTA4, GTF2A2, GUCY1A2, GULP1, GYPB, GYPE, H3C1, HABP4, HACD3, HAPLN1, HARS2, HAS1, HBQ1, HDAC3, HDAC9, HINT1, HIVEP1, HK1, HMGB3, HMGCS1, HMGN4, HMOX2, HOMER2, HPCAL4, HPRT1, HRAS, HS3ST3B1, HSBP1, HSD17B6, HTATSF1, HTR2A, HTR7, IARS1, IARS2, ICA1, IDH3A, IDH3B, IDS, IFNAR1, IGF1, IGSF3, IL1RAPL2, IL36R, IMMT, IMP3, IMP4, IMPG1, INA, INCENP, ING2, INPP5F, INSIG2, IQSEC1, ITFG1, ITPA, ITSN1, JPH3, KBTBD11, KBTBD4, KCMF1, KCNA4, KCNAB1, KCNB1, KCNB2, KCNC2, KCNF1, KCNH2, KCNIP1, KCNJ3, KCNJ4, KCNK1, KCNK3, KCNMB2, KCNS3, KCNV1, KHDRBS1, KHDRBS2, KIAA0513, KIF17, KIF21B, KIF3B, KIF3C, KIFAP3, KIFBP, KIT, KLK3, KLK5, KMO, LANCL2, LAPTM4B, LARGE1, LCE2B, LCMT1, LDB2, LDHA, LDHB, LDOC1, LETM1, LGALS8, LGI2, LHX6, LIG4, LIN7B, LMO3, LMO4, LRCH1, LRP8, LRRC20, LRRC8B, LSM4, LUZP2, LZTS1, MADD, MAGEA10, MAGEA4, MAGEB1, MAGEC2, MAGEF1, MAGEH1, MAGEL2, MAGI1, MAN1A1, MAP1B, MAP2, MAPK8, MCHR1, MCOLN1, MCTS1, MDH1, ME2, ME3, MED4, MED8, MEF2D, MEGF8, MELTF, METAP1, MGAT4B, MGST3, MICAL2, MLLT11, MMD, MMP16, MOCS3, MORF4L1, MORF4L2, MPV17, MRFAP1L1, MRPL15, MRPL19, MRPL3, MRPL33, MRPL44, MRPL46, MRPS10, MRPS11, MRPS18A, MRPS30, MRPS35, MSH3, MSRA, MTCH1, MTCH2, MTF2, MTMR6, MTMR9, MTX2, MXRA7, MYB, MYBPC2, MYCBP2, MYEF2, MYOG, MYT1L, NAP1L2, NAP1L3, NCALD, NCAM2, NDEL1, NDN, NDRG4, NDUFA13, NDUFA7, NDUFAB1, NDUFB1, NDUFB11, NDUFB6, NDUFB7, NDUFB8, NDUFC2, NDUFS3, NDUFS4, NDUFV1, NECTIN3, NEDD8, NEK2, NELL1, NELL2, NETO2, NEU1, NEUROD6, NFATC2IP, NFS1, NHERF4, NHLH2, NKRF, NLE1, NLGN4Y, NLK, NME1, NME5, NMU, NMUR1, NNT, NPM3, NPTN, NPTX1, NPY5R, NR3C1, NRBF2, NRBP1, NRCAM, NRDC, NRN1, NRXN1, NRXN3, NUDT15, NUFIP1, NXPH3, OAT, OAZ1, OGFOD1, OMP, OPA1, OPN3, OPRL1, OPRM1, OR10H1, OR1F1, OR3A3, OSBP2, OSBPL10, OSBPL1A, OTOR, OTUB2, PA2G4, PAK1, PAK1IP1, PAK5, PAK6, PAM, PANK2, PANK3, PCDH11X, PCDH8, PCDHB3, PCLO, PCMT1, PCNP, PCSK1, PCSK2, PCYOX1, PDCD10, PDCD2, PDE2A, PDE6H, PDE7B, PDHB, PDHX, PEX11B, PFKM, PFN2, PGK1, PGRMC1, PHF14, PHKB, PIAS2, PIGH, PIN1, PIP5K1B, PITPNB, PITX1, PJA2, PKD2L1, PKIG, PLAA, PLAAT1, PLAG1, PLCB1, PLCH2, PLCL2, PLEKHB2, PLXDC1, PMM1, PNMA1, PNMA2, POLE3, POLR2E, POLR2K, POLR3F, POLR3K, POP4, POP7, PORCN, PPCS, PPEF1, PPIA, PPL, PPM1H, PPME1, PPP1R7, PPP2CA, PPP2R2B, PPP2R5C, PPP3CB, PRDM12, PREP, PRKACA, PRKACB, PRKCD, PRKCE, PRKCZ, PRKG2, PRKN, PRMT1, PRMT8, PRNP, PROC, PRPS1, PRPS2, PRSS12, PRSS16, PSEN2, PSG7, PSMA1, PSMA7, PSMB1, PSMB6, PSMB7, PSMD12, PSMD8, PSPH, PTEN, PTGES2, PTHLH, PTPN3, PTPRD, PTPRF, PTPRN2, PTPRR, PTS, PUS7, PXMP4, PZP, RAB15, RAB1A, RAB27B, RAB28, RAB3D, RAB3GAP2, RAB40A, RAB40C, RAB4A, RAB6A, RABEPK, RAD23B, RAD50, RALB, RAPGEF1, RAPGEF4, RARB, RBP4, RELN, RFK, RFPL1, RGS4, RGS6, RGS7, RHEB, RHO, RHOBTB2, RIC3, RIMBP2, RIMS3, RIOX1, RND1, RNF11, RNF126, RNF128, RNF170, RNF4, RNF44, RNMT, ROPN1B, RPA3, RPH3A, RPL15, RPL41, RRAGA, RRAGB, RS1, RTF1, RTN1, RTN3, RTN4, RUFY2, RUFY3, SCAMP1, SCAMP5, SCG2, SCG5, SCN7A, SCRN3, SCTR, SDC1, SDHB, SEC22A, SEC61A2, SEH1L, SENP2, SEPHS1, SERPINB2, SET, SFPQ, SFXN1, SGCG, SHANK2, SIDT1, SLBP, SLC12A6, SLC12A8, SLC16A10, SLC20A1, SLC24A3, SLC25A14, SLC25A15, SLC25A23, SLC25A3, SLC25A4, SLC30A9, SLC35B1, SLC39A9, SLC4A10, SLC4A1AP, SLC6A1, SLC8A1, SLC9A6, SLC9A7, SLCO4C1, SLITRK5, SMARCA2, SMARCE1, SMYD2, SMYD3, SNAP25, SNAP91, SNCA, SNRK, SNRPC, SNRPD2, SNU13, SNX10, SNX17, SNX24, SNX4, SOD1, SOX11, SPA17, SPATA7, SPINT2, SPMAP2, SPRED2, SPRY4, SPTBN1, SPTLC1, SRD5A1, SREBF2, SRP19, SRPK2, SRPRB, SSBP1, SST, ST6GALNAC5, ST8SIA3, ST8SIA5, STAU2, STK39, STMN2, STMN3, STUM, STX12, STX1A, STXBP1, SUB1, SUCLA2, SULT4A1, SUMO4, SUPT16H, SYN2, SYNGR1, SYNGR4, SYT1, SYT11, SYT12, SYT5, SYTL2, TAC1, TAC3, TACC2, TAGLN3, TARBP1, TASP1, TATDN2, TBC1D19, TBCC, TBCE, TBP, TCEAL1, TCEAL2, TDRD1, TDRKH, TEX10, TFB2M, TFCP2, TFDP3, TFPT, THOC7, THRAP3, THY1, TIAM1, TIGAR, TIMM17A, TIMM23, TIMM50, TIMM8A, TIMM8B, TIPRL, TLN2, TM2D3, TM9SF2, TMED2, TMEM121, TMEM14A, TMEM14B, TMEM53, TNFRSF21, TOM1L1, TOMM20, TOMM40, TOPBP1, TOR1A, TPBG, TPI1, TRAF3, TRAF3IP3, TRAP1, TRIB1, TRIM17, TRIM32, TRIM37, TRIM44, TRPC3, TRPV2, TSN, TSPAN13, TSPAN15, TSPAN3, TSPAN7, TSPYL1, TSPYL4, TSPYL5, TTC19, TTC3, TTF1, TUB, TUBB2A, TUBG2, TUSC2, TUSC3, TXNL4A, TYR, UBE2B, UBE2D2, UBE2E3, UBE2V2, UBE3C, UBL5, UBQLN2, UCHL1, UCHL5, UGP2, UQCRC2, UQCRFS1, UQCRQ, UROD, USP32, USP46, UTP11, VBP1, VDAC1, VDAC2, VEZT, VIP, VLDLR, VPS4B, VSNL1, WASHC3, WDR37, WDR46, WDR47, WDR7, WDR77, WDR82, WIF1, WNT5B, WNT7B, WSB2, WWP2, YBX2, YIPF5, YPEL1, YWHAB, YWHAQ, YWHAZ, ZDHHC3, ZMAT4, ZMYM4, ZMYND11, ZNF155, ZNF197, ZNF253, ZNF329, ZNF337, ZNF544, ZNF675, ZNF682, ZNF696, ZNHIT3, ZPBP, ZWILCH, ZXDB

Column: mmc2.xlsx-Supplementary_Table_1-Unnamed_1
Caption: Supplementary material
Genes (972): A4GALT, AARSD1, AASDHPPT, AATF, ABCB6, ABCD2, ABCE1, ABHD13, ABHD4, ACAA1, ACBD3, ACP1, ACTN1, ACTR10, ACTR2, ACTR3B, ADAM11, ADAMTS18, ADD1, ADORA2A, AEBP1, AFF2, AGAP2, AGO1, AHI1, AIFM1, AKAP13, AKT1S1, ALG10, ALPL, AMPH, ANKRD39, ANO2, AOC2, AP3M2, APPBP2, AQR, AR, ARAP1, ARFGEF1, ARHGEF6, ARHGEF9, ARID5A, ARMC12, ARV1, ASAP2, ASB13, ASH2L, ATL1, ATOH8, ATP1A3, ATP23, ATP5F1A, ATP5F1B, ATP5F1C, ATP5IF1, ATP5MG, ATP5MGL, ATP5PD, ATP5PF, ATP6AP2, ATP6V1A, ATP6V1B2, ATP6V1H, ATP8A2, ATXN3, AUP1, AZI2, B3GALNT1, B3GALNT2, B4GALT6, BANK1, BAZ1A, BBS7, BCL2L1, BCL3, BDH1, BDP1, BECN1, BEST4, BEX1, BEX2, BEX4, BEX5, BFSP1, BLCAP, BLTP3A, BNIP1, BNIPL, BRMS1, BRMS1L, BTBD3, BTBD8, C12orf43, C17orf58, C19orf25, C1R, C2CD4C, C3orf18, C4B, C5orf22, C8orf34, CAAP1, CACNA1D, CACNB4, CAP2, CARD6, CARHSP1, CARNMT1, CASC3, CASD1, CASP6, CASP7, CATSPER2, CBLN1, CBLN2, CCDC102A, CCDC43, CCDC50, CCDC9, CCKBR, CCNDBP1, CCZ1B, CD44, CD59, CD8A, CDA, CDC42, CDIN1, CDIP1, CDK2AP2, CDK5R2, CDKN1A, CDKN3, CDO1, CDS1, CEBPB, CEBPD, CEP41, CEP68, CEP78, CERKL, CHAF1B, CHRNA3, CHST3, CHST6, CIRBP, CKMT1B, CLCN7, CLDN15, CLGN, CLIP2, CLK3, CLK4, CLPX, CLTA, CLTC, CLUL1, CMSS1, CNKSR2, CNN2, CNOT10, CNR1, CNTN1, CNTN4, CNTN6, CNTNAP5, COG3, COP1, COPS3, COPS4, COQ3, COX11, COXFA4, CPNE6, CRISPLD2, CRTC2, CRYAB, CRYM, CSDE1, CSNK1G3, CSNK2A2, CSTF2, CTDSP2, CTNNA1, CUL3, CYP4X1, DCTN2, DDHD2, DDRGK1, DDX1, DDX18, DDX20, DDX25, DDX46, DDX50, DDX52, DENR, DGKE, DHDDS, DHX33, DIRAS2, DLAT, DLD, DLG3, DMAC1, DMRTC1, DMXL2, DNHD1, DOCK6, DOK1, DOK3, DOP1A, DOP1B, DPH6, DPP3, DPP8, DPY19L2, DRC10, DSTN, DTX2, DUSP6, DUX4, DYNC1I1, DYNC1LI1, EEF1D, EFNA1, EFNA4, EFNB1, EID1, EID2, EIF2B3, EIF4A2, EIF4E, EIF4E3, EIF4EBP3, EIPR1, ELAC1, ELAVL2, ELOA, ELOVL4, ENC1, ENO1, ENO2, ENO3, ENTPD3, EPHB4, EPHX1, EPM2AIP1, EPOR, ERICH3, ESAM, EVA1B, EXOC6, EXOC8, EXOG, EXOSC7, EXOSC9, FAM167B, FAM216A, FAM219B, FAM234B, FAM3C, FAM53B, FAM76A, FAM89A, FASTKD2, FBXO16, FBXO9, FCER1G, FCGRT, FEN1, FES, FGF12, FGFRL1, FGR, FH, FKBP5, FKTN, FLT3, FMR1, FNDC5, FOXN3, FOXO4, FRA10AC1, FRMPD4, FRRS1L, FRY, FSTL3, FXYD3, FXYD5, FYN, GABRE, GABRG2, GAD1, GALM, GALNT1, GALNT12, GALNT9, GAREM2, GCNT1, GDPD1, GFM1, GFOD1, GGH, GIT1, GJA4, GLMN, GLOD4, GMPR, GNG3, GNG5, GNPDA2, GOT1, GPHN, GPLD1, GPN1, GPR158, GPR22, GPR4, GPR61, GPRASP1, GPRASP2, GPSM3, GRHL1, GRIK2, GRM1, GSDMD, GSTA4, GTF2H3, GTF2IRD1, GUCY1B1, GZF1, H1-2, H2AX, H2BC26, H4C8, HACE1, HACL1, HDAC7, HDHD2, HEATR3, HECW1, HEYL, HIF3A, HLTF, HMG20B, HMGB1, HMGCLL1, HNRNPA1, HNRNPD, HNRNPDL, HNRNPK, HPCAL4, HPRT1, HS2ST1, HS6ST2, HSD17B1, HSD3B7, HSPB1, HVCN1, IARS1, ICA1, ID3, IDNK, IER3IP1, IFITM1, IFITM2, IFITM3, IFT52, IL10RA, IL11, IL15RA, IL3RA, IL4R, IMMP1L, IMMT, IMPDH1, ING3, INPPL1, IREB2, IRF9, ITFG1, ITGA5, ITPK1, ITPKB, ITPRIP, KATNAL1, KCNIP4, KCNJ9, KCTD1, KCTD8, KDF1, KDM4C, KDM8, KHDRBS1, KIAA0930, KIAA1586, KIF1C, KIF3B, KIF7, KIFAP3, KIT, KLC1, KLF15, KLHL20, KLHL21, KLHL22, KLHL36, KLK14, KNSTRN, KRABD4, KSR1, LAMB1, LAMB2, LANCL2, LCLAT1, LCMT1, LCMT2, LDLRAD4, LEPROTL1, LILRB3, LIPG, LIPJ, LLGL2, LMBR1, LNPK, LNX1, LRATD1, LRCH1, LRCH4, LRP10, LRP4, LRPPRC, LRRC17, LRRC28, LRRC32, LRRC40, LRRC49, LTBP3, LTBR, LXN, LYPLA1, MACROH2A1, MAEL, MAF1, MAFF, MAFG, MAGED1, MAOA, MAP3K3, MAPK6, MAPKAPK2, MB21D2, MBD1, MBD4, MCEE, MCM4, MDH1, ME3, MEAF6, MEGF11, METTL6, MGAT1, MGAT2, MIA, MICA, MICOS10, MICU2, MID1IP1, MINDY3, MIS18A, MKLN1, MLEC, MLH1, MNAT1, MOB4, MON2, MORC4, MOV10, MPP1, MPPED2, MPST, MROH8, MRPL1, MRPL17, MRPL45, MRPL46, MRPS10, MRPS18C, MRPS35, MRPS7, MSN, MSTO1, MSX1, MT1E, MT1G, MT1H, MT1M, MT1X, MT2A, MT3, MTCL1, MTF2, MTOR, MTPAP, MTX3, MYH9, MYT1L, NAA15, NACC2, NAE1, NAP1L3, NAP1L5, NAPB, NAV3, NBEA, NBN, NDUFA5, NDUFA9, NDUFAF6, NDUFC2, NDUFS4, NDUFV2, NECAP1, NEGR1, NEUROG2, NFASC, NFKB2, NFKBIA, NFS1, NFU1, NIBAN2, NIPSNAP1, NKAPD1, NMD3, NMT2, NOA1, NPM1, NPTN, NRIP1, NRIP3, NRXN1, NUCB2, NUDT11, NUDT6, NUMA1, NUP42, NUP54, NXN, NXPH1, OCIAD1, OGFR, OLFM3, OPA1, OR7G3, ORAI1, ORC3, ORC5, OXCT1, OXR1, P2RX7, P4HA2, PAFAH1B1, PAIP1, PAK1, PAPPA2, PAPSS2, PARD3, PARL, PARP2, PARVG, PBXIP1, PCDH1, PCNP, PCSK2, PDCD6, PDE7A, PDK1, PDS5B, PDSS1, PDSS2, PDZK1, PFDN4, PFN2, PHB1, PHF1, PHF10, PHF14, PHF19, PHYH, PIAS2, PIGZ, PIK3CB, PIK3CD, PILRA, PIM3, PIP4P2, PLAA, PLEKHF1, PLOD1, PLPP6, PMS1, PNMT, POLR3C, POLR3F, POLR3K, POMT2, PPFIA2, PPIP5K2, PPM1A, PPP1R13L, PPP1R14B, PPP1R18, PPP1R7, PPP2R1B, PPP3CA, PPP6R1, PRELID3A, PREPL, PRIM1, PRKAA1, PRKAB2, PRKAG2, PRKD2, PRMT1, PROSER1, PRPS1, PRUNE2, PSD3, PSEN2, PSIP1, PSMA1, PSMB4, PSMG1, PTBP1, PTPN2, PTPRR, PTS, PTX3, PUSL1, PWP1, RAB11FIP2, RAB13, RAB1A, RAB20, RAB39B, RAB3IL1, RAB6C, RABGAP1L, RABL3, RAD18, RAD51C, RAD54L, RALGAPA1, RALGPS1, RAMP1, RAPGEF4, RAPGEF6, RARS1, RARS2, RB1CC1, RBKS, RBM12, RBMX, RBMXL1, RBP5, RBSN, RCAN2, RCN2, REEP1, REEP4, RELA, RELCH, REPS1, RFC3, RFX5, RFX7, RGL3, RGS17, RHBG, RHOC, RHOG, RIN3, RIOK1, RMND1, RNASEH2B, RNF112, RNF14, RNF144B, RNF175, RNF24, RNFT2, RPA3, RPL10A, RPL15, RPL34, RTBDN, RTF1, RUNDC1, RWDD2A, RWDD2B, RXRA, S1PR2, S1PR3, SAFB2, SAMD1, SASH1, SBNO2, SCAMP2, SCARA3, SCFD1, SCG5, SCN2A, SCRIB, SCRN1, SCYL2, SDHB, SEC22A, SEC23IP, SEC61A1, SEH1L, SENP1, SENP6, SEPHS1, SERTAD1, SET, SGIP1, SH3BGRL3, SH3BP5, SIDT1, SIPA1, SIRT5, SIX5, SKA1, SKIC8, SKP1, SLC10A5, SLC12A7, SLC16A14, SLC1A5, SLC20A1, SLC24A5, SLC25A12, SLC25A17, SLC25A27, SLC25A28, SLC25A32, SLC26A11, SLC27A2, SLC2A11, SLC30A9, SLC35B4, SLC37A3, SLC39A1, SLC3A2, SLC4A10, SLC4A1AP, SLC52A3, SLC60A1, SLC9A6, SLCO4A1, SLITRK3, SLK, SMAD3, SMAP1, SMARCC1, SMG5, SMIM19, SMIM8, SMOX, SMS, SMYD3, SNAP25, SNAP91, SNAPC3, SNAPC5, SNRPD1, SNTA1, SNX4, SORCS3, SOX13, SPAG1, SPATA7, SPIN3, SPMIP4, SPR, SPRYD7, SPTB, SPTSSB, SRARP, SRD5A1, SRSF3, SSH2, ST18, STAB1, STAC, STAM, STARD3, STARD8, STAT6, STIM2, STMN2, STOM, STRAP, STUB1, STX11, STX12, STXBP5L, SUCLA2, SUN2, SVOP, SYNCRIP, SYNGR4, SYNM, SYT1, SYTL4, SYVN1, SZRD1, TAF9B, TAGLN2, TARBP1, TAS2R19, TASP1, TATDN1, TBC1D17, TBCE, TBL1XR1, TCAP, TCEAL1, TCEAL2, TCEAL5, TCEAL6, TCERG1, TCIRG1, TEAD2, TEAD3, TECTA, TERF1, TFAP2B, TFEB, THOC7, TIA1, TIAL1, TIGD2, TINAGL1, TIPRL, TLN1, TMED4, TMED8, TMEM100, TMEM130, TMEM14B, TMEM184B, TMEM229B, TMEM237, TMEM255B, TMEM44, TMEM50B, TMEM54, TMEM70, TMEM94, TMT1B, TMUB1, TMX3, TNFRSF10B, TNFRSF1A, TNFRSF1B, TNFSF13, TNIP2, TOMM20, TOMM70, TOP2B, TOX4, TP53I13, TPCN1, TPD52, TPST2, TRAPPC6B, TRAPPC8, TRIM72, TRIM9, TRIOBP, TRIP10, TRMT1L, TRUB1, TSLIG1, TSNAX, TSPAN1, TTC13, TTC3, TTC8, TTC9, TUSC3, TYK2, UBALD2, UBE2E3, UBE2V2, UBLCP1, UCHL5, UNC5D, UNK, UPRT, UQCRC2, USP13, USP28, VAMP4, VASP, VAT1, VDAC3, VEZT, VPS26A, VRK1, VSIR, VSNL1, VTA1, WAS, WDR6, XK, XKR4, YAE1, YBX3, YEATS4, YTHDC2, YWHAB, YWHAQ, YWHAZ, ZBTB16, ZBTB18, ZBTB24, ZDHHC18, ZDHHC21, ZDHHC3, ZDHHC8, ZFAND1, ZFP2, ZFP36L1, ZIC4, ZMAT2, ZMYM4, ZNF195, ZNF200, ZNF233, ZNF239, ZNF25, ZNF251, ZNF280C, ZNF280D, ZNF334, ZNF347, ZNF395, ZNF41, ZNF441, ZNF491, ZNF512, ZNF518A, ZNF530, ZNF544, ZNF583, ZNF596, ZNF599, ZNF600, ZNF609, ZNF627, ZNF658, ZNF677, ZNF697, ZNF75A, ZNF75D, ZNF85, ZNG1B, ZWILCH

Column: mmc2.xlsx-Supplementary_Table_2-Unnamed_2
Caption: Supplementary material
Genes (85): ACTR8, ATP5F1A, ATP5F1B, ATP5F1C, ATP5MC3, ATP5MG, ATP5PD, ATP5PF, ATP5PO, ATP6AP2, ATP6V1D, ATP6V1E1, ATP6V1H, ATR, CACNA1D, CACNB2, CCNA1, CCND2, CCNH, CDK5, CDK7, COPS6, COPS7A, COPS8, COX4I1, COX5A, COX5B, COX6C, COX7A2, COX7B, COXFA4, CUL3, CYCS, ERCC1, ERCC3, GNB1, GNB5, GNG3, GNG7, GRIA1, GTF2A2, HRAS, IMP3, MRPL15, MRPL19, MRPL44, MRPL46, MRPS10, MRPS11, MRPS18A, MRPS30, MRPS35, NDUFAB1, NDUFB1, NDUFB11, NDUFB6, NDUFB7, NDUFB8, NDUFC2, NDUFS3, NDUFS4, NDUFV1, NEDD8, POLR2E, POLR2K, PPP2CA, PRKACA, PRKACB, PSMB1, PSMB6, PSMB7, RAD23B, SDHB, SNAP25, SNRPD2, STX1A, STXBP1, SYT1, SYT5, TBP, TFPT, UBE2D2, UQCRC2, UQCRFS1, UQCRQ

Column: mmc2.xlsx-Supplementary_Table_2-Unnamed_4
Caption: Supplementary material
Genes (86): ACTR8, ATP5F1A, ATP5F1B, ATP5F1C, ATP5MC3, ATP5MG, ATP5MJ, ATP5PD, ATP5PF, ATP5PO, ATP6AP2, ATP6V1D, ATP6V1E1, ATP6V1H, ATR, CACNA1D, CACNB2, CCNA1, CCND2, CCNH, CDK5, CDK7, COPS6, COPS7A, COPS8, COX4I1, COX5A, COX5B, COX6C, COX7A2, COX7B, COXFA4, CUL3, CYCS, ERCC1, ERCC3, GNB1, GNB5, GNG3, GNG7, GRIA1, GTF2A2, HRAS, IMP3, MRPL15, MRPL19, MRPL44, MRPL46, MRPS10, MRPS11, MRPS18A, MRPS30, MRPS35, NDUFAB1, NDUFB1, NDUFB11, NDUFB6, NDUFB7, NDUFB8, NDUFC2, NDUFS3, NDUFS4, NDUFV1, NEDD8, POLR2E, POLR2K, PPP2CA, PRKACA, PRKACB, PSMB1, PSMB6, PSMB7, RAD23B, SDHB, SNAP25, SNRPD2, STX1A, STXBP1, SYT1, SYT5, TBP, TFPT, UBE2D2, UQCRC2, UQCRFS1, UQCRQ

Column: mmc2.xlsx-Supplementary_Table_3-Unnamed_2
Caption: Supplementary material
Genes (54): ATP5F1A, ATP5F1B, ATP5F1C, ATP5MG, ATP5PD, ATP6AP2, ATP6V1A, CACNA1D, CDC42, CTNNA1, DDX52, DLD, EIF4E, FEN1, FYN, GFM1, GLMN, H2AX, HNRNPA1, HNRNPD, HNRNPK, IMMT, KHDRBS1, MRPL1, MRPL45, MRPL46, MRPS10, MRPS18C, MRPS35, MRPS7, NAPB, NDUFA5, NDUFA9, NDUFC2, NDUFS4, NDUFV2, PAK1, PPP2R1B, PRMT1, PTBP1, PWP1, RBMX, RELA, RFC3, RPL10A, RPL15, RPL34, RXRA, SNAP25, SNRPD1, SRSF3, TOMM20, UQCRC2, WAS

Column: mmc2.xlsx-Supplementary_Table_3-Unnamed_4
Caption: Supplementary material
Genes (49): ATP5F1A, ATP5F1B, ATP5F1C, ATP5MG, ATP5PD, ATP6AP2, ATP6V1A, ATP6V1H, CACNA1D, CDC42, CTNNA1, DDX52, DLD, FEN1, FYN, GFM1, GLMN, H2AX, HNRNPA1, HNRNPD, HNRNPK, IMMT, MRPL1, MRPL45, MRPL46, MRPS10, MRPS18C, MRPS35, MRPS7, NAPB, NDUFA5, NDUFA9, NDUFC2, NDUFS4, NDUFV2, PAK1, PRMT1, PTBP1, PWP1, RBMX, RELA, RFC3, RPL10A, RPL15, RPL34, RXRA, SNRPD1, SRSF3, UQCRC2
